Paper: PMC5928621
Source: Rummagene, which extracts columns of genes from supplementary tables. Genes are given as human symbols even where the study used another organism, and not in the table's order.

Column: mmr-17-05-6379.nxml--Gene
Caption: screen the hub genes among all the DEGs. As shown in Fig. 2B and **Table II**  Statistical results of connectivity degrees of the hub genes in the PPI networkKIF11KIF20ACCNB2CENPFTPX2MKI67KIF4ACENPEAURKAHELLSCKAP2LUBE2T
Genes (13): NUF2 ANLN MELK PCLAF ASPM CDKN3 DTL PBK KIF14 CEP55 CCNB1 CCNA2 HMMR

Column: mmr-17-05-6379.nxml--Gene_1
Genes (12): KIF4A MKI67 TPX2 CENPF KIF20A UBE2T AURKA CENPE CKAP2L KIF11 HELLS CCNB2
